Paper: PMC8524175 (part 4 of 4)
Gene lists read by software from the paper's tables and supplementary files (Rummagene). Names were converted to human gene symbols, whatever the organism studied; row order is not kept.

Column: Table5.XLSX-Protein_regulated_by_TFs-Unnamed_7
Caption: Click here for additional data file
Genes (13): CCN2 COL1A2 COL3A1 FN1 GCLM HMOX1 JUND MCM6 NQO1 PCNA SOD1 SOD2 VIM

Column: Table5.XLSX-Protein_regulated_by_TFs-Unnamed_8
Caption: Click here for additional data file
Genes (7): ACTA2 B4GALT1 CAV1 FN1 MMP14 PLEC VIM

Column: Table5.XLSX-Protein_regulated_by_TFs-Unnamed_9
Caption: Click here for additional data file
Genes (22): ARCN1 B2M CLIC1 DST EIF2AK2 ERAP1 EXOSC3 GBP1 HK2 IDH1 MYH9 NAMPT PSMB8 PSME1 PSME2 PTGR1 RNF20 RRBP1 SETD3 SUPT16H TPM1 TXNRD1

Column: Table5.XLSX-Protein_regulated_by_TFs-Unnamed_10
Caption: Click here for additional data file
Genes (30): ACTA2 ALDOA ASS1 CBX5 CRYAB EIF2AK2 EIF3E FSTL1 GRB2 GYS1 HSPB8 IFI16 LMNB2 MAP2K1 MKI67 PBK PNP PRKACA PRKAR1A RAC2 RECK RPL7A RRM2 SPTBN1 STAM STAM2 STAT1 TJP1 TKT TOP1

Column: Table5.XLSX-Protein_regulated_by_TFs-Unnamed_12
Caption: Click here for additional data file
Genes (8): FOSL1 MAP1B MMP1 MMP2 SERPINE1 SERPINE2 SPARC THBS1

Column: Table5.XLSX-Protein_regulated_by_TFs-Unnamed_14
Caption: Click here for additional data file
Genes (12): ACTB ANXA1 COL18A1 EFEMP2 FBLN1 GSN LGALS1 LMO2 MFGE8 MYH10 SERPINE2 SERPINF1

Column: Table5.XLSX-Protein_regulated_by_TFs-Unnamed_15
Caption: Click here for additional data file
Genes (9): CCDC80 CTTN DKK1 ECM1 FN1 LEF1 MMP2 PENK VIM

Column: Table5.XLSX-Protein_regulated_by_TFs-Unnamed_16
Caption: Click here for additional data file
Genes (34): ACLY CCN2 CCT2 CCT3 CCT4 CCT5 CCT6A CCT8 CLU COL18A1 COL6A2 CRYAB EFEMP1 FBLN1 HMGB1 HNRNPA3 HSF1 HSP90AA1 HSP90AB1 HSPA4 HSPA8 HSPB1 HSPD1 HSPE1 HSPH1 LAMA4 LDHA PGK1 POSTN SERPINH1 SPTAN1 STIP1 TCP1 VCAN

Column: Table5.XLSX-Protein_regulated_by_TFs-Unnamed_17
Caption: Click here for additional data file
Genes (12): ACTB ANXA1 COL18A1 EFEMP2 FBLN1 GSN LDB1 LGALS1 MFGE8 MYH10 SERPINE2 SERPINF1

Column: Table5.XLSX-Protein_regulated_by_TFs-Unnamed_18
Caption: Click here for additional data file
Genes (23): ACTC1 ADAMTS1 ALB CLIC4 COL1A1 COL8A1 EFEMP1 EXT2 FN1 HSPB1 INHBA KLF4 KRT7 NRP1 PLAT SERPINB2 SERPINE1 SERPINH1 TAGLN THBS1 TNC TXNRD1 VIM

Column: Table5.XLSX-Venn_of_proteins_in_metf_whole-elements
Caption: Click here for additional data file
Genes (420): ABCE1 ACAA2 ACADM ACADVL ACAT1 ACLY ACO1 ACSL1 ACSL3 ACTA2 ACTB ACTL6A ACTN1 ACTN4 ADD3 ADGRE5 ADH5 AHCY AK1 AKAP12 AKR1B1 ALCAM ALDH18A1 ALDH1A3 ALDH1B1 ALDH9A1 ALDOA ANLN ANPEP ANXA1 ANXA4 ANXA6 AP1B1 AP3B1 APEX1 ARHGAP1 ARHGEF2 ARL6IP5 ARPC1B ASL ASNS ASS1 ATL3 ATP1A1 ATP5F1A ATP5PB BAX BCAP31 BCAT1 BTF3 CAD CALR CALU CAMK2D CAND1 CAP1 CAPG CAPNS1 CARHSP1 CAT CAV1 CBX3 CDC37 CISD1 CKAP4 CKB CLIC4 CLTA CLTC CNN1 CNN2 CNN3 COL1A1 COL1A2 COL3A1 COL5A2 COL6A2 COMT COPB1 COX5A CPOX CRYAB CS CSK CSRP1 CSTB CTNNA1 CTNNB1 CTSB CTSD DCTN2 DDX21 DDX39A DDX5 DEK DLD DLST DNAJA2 DNAJB4 DNM1L DNM2 DSTN DUT ECPAS EDF1 EEF1A1 EEF1B2 EIF4A1 EIF4G3 EIF5 ENG ETFA EZR FABP5 FAM120A FAM3C FASN FEN1 FERMT2 FGF2 FH FHL1 FHL2 FKBP1A FKBP3 FKBP4 FN1 FSTL1 FUBP1 GAPDH GART GBP1 GFM1 GLB1 GLRX GNAI2 GNL3 GOLGA4 GPI GPX1 GRB2 GSN GSR GSTP1 HADH HADHA HADHB HDAC2 HDLBP HMGB1 HMGB2 HMOX1 HNRNPA2B1 HSP90AB1 HSPA5 HSPA8 HSPB1 HSPB7 HSPD1 HSPG2 HSPH1 IDH1 IDH2 IDH3G IFI16 IGF2BP2 IGF2R IGFBP7 IKBIP ILK IPO7 ITGA2 ITGAV ITGB5 KIF5B KPNA2 KPNB1 KRT18 KRT7 KRT8 LAMB2 LAMC1 LAMP1 LAMP2 LASP1 LDHA LDHB LGALS1 LGALS3 LIMA1 LMAN1 LMNB1 LOX LPP LSS LYPLA1 MACROH2A1 MACROH2A2 MAN2A1 MAP2K1 MAP2K2 MAP2K3 MAP4 MAPK1 MAPK3 MAT2A MATR3 MCM3 MCM4 MCM5 MCM6 MCM7 MDH2 MRPL15 MRTO4 MT2A MTDH MVP MYH10 MYH9 MYL9 MYO1C MYO1E MYO6 MYOF NAMPT NAP1L4 NARS1 NCAPH NDRG1 NDUFA8 NDUFS1 NDUFS6 NEDD8 NEXN NME1 NPEPPS NPM1 NUDT5 OAT OGDH OPA1 P4HA1 P4HB PA2G4 PAFAH1B2 PAICS PALLD PARK7 PARP1 PARVA PAWR PBK PCNA PDHA1 PDHB PDIA5 PDIA6 PDLIM1 PDLIM5 PEA15 PFKP PFN1 PFN2 PGD PGM3 PKM PLOD2 PLPBP PLXNB2 PML POLR2E POSTN PPIC PPP1CA PPP1R13L PPP2CA PPP5C PRDX2 PRDX3 PRDX6 PRKAR1A PRKAR2A PRKCA PRPSAP1 PSAP PSMA1 PSMA2 PSMB1 PSMC1 PSMD1 PSMD12 PSMD2 PSMD3 PSMD8 PTPN11 PTX3 QDPR QKI RAB31 RAB5A RAB5C RAB8A RAC2 RALY RAN RANGAP1 RBBP4 RBBP7 RBM3 RELA RFC4 RHOA RPL10 RPL12 RPL30 RPL5 RPL7 RPN1 RPN2 RPS12 RPS16 RPS18 RPS19 RPS20 RPS25 RPS26 RPS27L RPS3 RPS5 RPSA RUVBL2 S100A4 SCP2 SDHA SDHB SEC61B SERPINB1 SERPINB2 SERPINB6 SERPINE1 SERPINE2 SERPINH1 SFPQ SFXN1 SHC1 SLC25A4 SMC2 SMC3 SMC4 SNRPC SNX2 SNX3 SNX5 SOD1 SOD2 SPCS2 SQOR SRSF1 SRSF3 ST13 STAT1 STAT3 STAU1 STIP1 STMN1 STOM STRN3 SUCLA2 SUCLG1 SUCLG2 SYNCRIP TAGLN TAGLN2 TALDO1 TFRC TGFB1I1 TGM2 THBS1 THY1 TIGAR TIMM44 TIMM9 TIMP1 TIMP3 TJP1 TKT TLN1 TMEM43 TOM1 TOMM22 TP53I3 TPM3 TRA2A TRIM28 TRIO TUBB TUBB2A TUBB3 UBA1 UBQLN2 UGDH UQCRC1 UQCRFS1 USO1 USP14 VAPA VASN VCL VDAC1 VDAC3 VIM XPNPEP1 XPO1 XRCC5 YBX1 YWHAE YWHAG YWHAH ZYX

Column: Table5.XLSX-Venn_of_proteins_in_CTRL_whole-Names
Caption: Click here for additional data file
Genes (6): ETV4 FLI1 HOXD3 IRF2 MEF2D MYOD1

Column: Table5.XLSX-Venn_of_proteins_in_CTRL_whole-elements
Caption: Click here for additional data file
Genes (87): ACTA2 AIP ALDOA ARCN1 ASS1 B2M B4GALT1 CAV1 CBX5 CCN2 CLIC1 COL1A1 COL1A2 COL3A1 CRYAB DDX21 DNMT1 DSP DST EIF2AK2 EIF3E ERAP1 EXOSC3 FN1 FSTL1 GBP1 GCLM GRB2 GYS1 HK2 HMOX1 HSPA8 HSPB8 IDH1 IFI16 ITGA5 JUND LDHA LMNB2 LOX MAP2K1 MCM6 MKI67 MMP14 MYH9 NAMPT NPM1 NQO1 PBK PCNA PLEC PNP PRKACA PRKAR1A PSMB8 PSME1 PSME2 PTGR1 RAC2 RACK1 RECK RNF20 RPL18 RPL7A RRBP1 RRM2 SERPINE1 SETD3 SNU13 SOD1 SOD2 SPTBN1 STAM STAM2 STAT1 SUPT16H TAGLN TCP1 TGFBI TGM2 THBS1 TJP1 TKT TOP1 TPM1 TXNRD1 VIM

Column: Table5.XLSX-Venn_of_proteins_in_CTRL_secret-elements
Caption: Click here for additional data file
Genes (39): ACTB ACTC1 ADAMTS1 ALB ANXA1 CCDC80 CLIC4 COL18A1 COL1A1 COL8A1 CTTN DKK1 ECM1 EFEMP1 EFEMP2 EXT2 FBLN1 FN1 GSN HSPB1 INHBA KRT7 LGALS1 MFGE8 MMP2 MYH10 NRP1 PENK PLAT SERPINB2 SERPINE1 SERPINE2 SERPINF1 SERPINH1 TAGLN THBS1 TNC TXNRD1 VIM

Column: fbioe-09-730813.nxml--Regulated_proteins
Caption: are likely to be responsible for the changes observed in our data (Supplementary Material S**4**)  Proteins in the metformin-treated datasets and the related upstream transcription factors. Metfomin whole cell lysatePCNACOL1A1HSPA5SERPINE1FASNAKAP12VIMDNAJB4RBBP4SFPQTGM2MCM6ACTA2CRYABTIMP1VCLSERPINB2ANXA1SOD2SOD1ACLYGAPDHTHBS1AKR1B1PGDASNSCOL1A2GSTP1GLRXP4HA1CATMYH9BAXPFN2QKIMAP1BMMP1MMP2SERPINE2SPARC
Genes (40): ACLY ACTA2 AKAP12 AKR1B1 ANXA1 ASNS BAX CAT COL1A1 COL1A2 CRYAB DNAJB4 FASN GAPDH GLRX GSTP1 HSPA5 MAP1B MCM6 MMP1 MMP2 MYH9 P4HA1 PCNA PFN2 PGD QKI RBBP4 SERPINB2 SERPINE1 SERPINE2 SFPQ SOD1 SOD2 SPARC TGM2 THBS1 TIMP1 VCL VIM
